Paper: PMC9809065
Gene lists read by software from the paper's tables and supplementary files (Rummagene). Names were converted to human gene symbols, whatever the organism studied; row order is not kept.

Column: 13020_2022_Article_703.nxml--Up-regulation_DEGs
Caption: Later we tried to find out how TCPT systematically affected SCLC cells. Normal H**1**  List of up-regulation and down-regulation of DEGsSymbolCEACAM7TSTD2UGT2A3ACTBP2SRXN1TXNDC12MFSD14AGOLGA7TMEM230P2EIF4EP2PSMC1MIR23BUBE2E1RAB23PIGCP1OPN3SEC11BSLC25A5P3MCM2KRT4PCDHAC2TUBA1BLDHAP7ANXA2P1ITGB1P1USP32P1SLC4A4DNAJB6P1SUMO2P6DUSP5P1MMP24ATP1A1SHC1
Genes (24): GADD45G, NPW, EPO, ARC, FGF8, SLC22A14, OR13J1, PHF24, PEAK3, HSPA6, NPC1L1, MMP23B, RELN, ZGLP1, KLK14, AQP8, HCRT, CYB561D2, TNNI3, BEST2, WFIKKN1, SBSN, CLDND2, PINX1

Column: 13020_2022_Article_703.nxml--Unnamed_5
Genes (19): KRT4, ATP1A1, TXNDC12, GOLGA7, UGT2A3, SLC4A4, PSMC1, OPN3, CEACAM7, UBE2E1, TUBA1B, RAB23, TSTD2, SLC71A1, SHC1, SRXN1, MCM2, PCDHAC2, MMP24

Column: 13020_2022_703_MOESM3_ESM.doc-0-Primers
Caption: (LightCycler 480 II, Roche, USA). All the primers used are listed in Additional file **3**  Additional file 3: Table S3. The list of primers involved in this study
Genes (14): HSPA6, FGF8, MCM2, KRT4, PINX1, HCRT, SLC22A14, ERBB2, EGFR, ATP1A1, CLDND2, SHC1, MMP24, OPN3
